Paper: PMC9761633
Source: Rummagene, which extracts columns of genes from supplementary tables. Genes are given as human symbols even where the study used another organism, and not in the table's order.

Column: 10479_2022_Article_5124.pdf-0-Unnamed_0
Genes (8): ADA, ANXA13, CLYBL, CPB1, EDA, FN1, PCYT1A, SCD
